Paper: PMC7884033
Gene lists read by software from the paper's tables and supplementary files (Rummagene). Names were converted to human gene symbols, whatever the organism studied; row order is not kept.

Column: ACEL-20-e13303.nxml--Unnamed_0
Caption: was greater (p < 0.05) in Carnitine compared with Control at 24 weeks (Table **3**)  Fold change in expression of skeletal muscle transcripts encoding proteins involved in fatty acid oxidation and IMCL turnover following 24 weeks of daily supplementation with 4.5 g of placebo (Control) or L‐carnitine L‐tartrate (Carnitine) in combination with 220 ml of a nutritional supplement containing 13.8 g protein and 44.4 g carbohydrateFatty acid oxidationCPT1BCPT2HADHBACADMACAT1IMCL turnoverDGKDDGAT1PLIN2PLIN5PNPLA2
Genes (10): ACAT1, DGKD, CPT2, PNPLA2, DGAT1, PLIN5, PLIN2, HADHB, ACADM, CPT1B
